Source: Rummagene, which extracts columns of genes from supplementary tables. Genes are given as human symbols even where the study used another organism, and not in the table's order.

Genes (91): MRTFA, MN1, RPS19, ARNT, RB1, WT1, EP300, PICALM, NUMA1, SMAD4, DDX10, PDGFRB, DKC1, FANCC, NF1, CDKN2A, FUS, PRDM16, NSD1, FLT3, CHIC2, ABL2, HOXA9, KAT6B, RPN1, JAK2, FNBP1, RUNX1T1, NSD3, LASP1, RARA, DEK, CBFB, NUP214, BAALC, FANCM, BRCA2, ELF4, HOXD13, RPS24, BLM, PML, KRAS, CEBPA, KIT, PTPN11, MPL, SYK, CSF3R, GMPS, MECOM, CSF1R, HOXC13, BRIP1, MLF1, RPL22, FANCL, MYH11, FANCD2, NPM1, RUNX1, TOP1, CREBBP, PALB2, KNL1, NOTCH1, GAS7, PTEN, SPI1, PER1, FANCG, PDGFRA, FANCE, TRIP11, GATA1, NIN, KMT2A, CDX2, ARHGEF12, NCOA2, HOXA13, TRIM24, RBM15, ETV6, GFI1, FANCA, FANCI, SET, CBFA2T3, NUP98, NRAS
Column: NIHMS71093-supplement-5.xls-untitled1-Supplementary_Table_4_Predicted_variants_from_-10kb_to_5kb_of_annotated_5_and_3_boundaries_of_MDS_AML_genes_see_footnote

Genes (30): ABCB5, MTHFR, IGFBP3, CFTR, PALB2, DPYD, LEPR, MYH1, TP53, FLT3, MCL1, MC1R, COL18A1, PON1, IL24, ELAC2, SDHD, HGS, PLAU, WRN, HLA-C, BRCA2, ERCC6, IL1RN, ABCC1, TGFBR1, TRAF1, CYP19A1, DLG5, ABCC6
Column: NIHMS71093-supplement-7.xls-untitled1_4-Supplementary_Table_6_Validated_germline_non-synonymous_variants_in_cancer_susceptibility_genes

Genes (5): FLT3, TRIP11, BRCA2, TP53, PALB2
Column: NIHMS71093-supplement-4.xls-untitled1_5-Supplementary_Table_3_Validated_germline_non-synonymous_variants_in_MDS_AML_genes
Caption: pathogenesis of this case are similar to those of other cases exhibiting normal cytogenetics (**Supplementary Fig. 3**)

Genes (9): CDHR2, PTPRT, CDH24, FLT3, GPR183, KNDC1, NPM1, ADGRA1, SLC15A1
Column: nihms71093.nxml--Gene
Caption: frequency of reads containing the reference and variant alleles were defined (Figure 3, and **Table 3**)  454 Readcount data for Somatic Mutations and known SNPs in primary tumor, skin, and relapse tumor samplesGeneCDH24SLC15A1KNDC1PTPRTGRINL1BGPR123EBI2PCLKCFLT3NPM1BRCA2TP53

Genes (11): BRCA2, SLC15A1, KNDC1, FLT3, PTPRT, CDHR2, TP53, GPR183, ADGRA1, NPM1, CDH24
Column: nihms71093.nxml--Unnamed_0

Paper: PMC2603574
